Source: Rummagene, which extracts columns of genes from supplementary tables. Genes are given as human symbols even where the study used another organism, and not in the table's order.

Genes (12): MT-ATP6, MT-ATP8, MT-CO1, MT-CO2, MT-CO3, MT-ND1, MT-ND2, MT-ND3, MT-ND4, MT-ND4L, MT-ND5, MT-ND6
Column: ebo-03-45.nxml--Gene
Caption: minimum genetic distance with extant African but not Asian elephants (Hagelberg et al. 1994; **Table 1**)  Molecular support for unravelling intra-Elephantidae phylogenetic relationshipsCyt b16S rDNA12S rDNA28S rDNAIRBPA2ABvWF5 nuclearsmt genome16770ATP6COX1COX3ND1ND4LND6COX2ND3ND5ND2ND4ATP8

Paper: PMC2674638
